Paper: PMC9585098
Gene lists read by software from the paper's tables and supplementary files (Rummagene). Names were converted to human gene symbols, whatever the organism studied; row order is not kept.

Column: 41598_2022_Article_22536.nxml--Gene_name
Caption: in HMU than LMU cows when fed the NP diet (P = 0.043, Table **5**)  Hepatic mRNA expressions of key enzymes involved in urea cycling, creatine and purine catabolism. Data are given as least square means and standard error (SE)HMUXDHGAMTGATMARG1NOS2UOX
Genes (26): PRDX3 ACO2 TST CAT ALDH1L1 SHMT1 ECHS1 ALDH6A1 PDIA3 GLYAT FABP1 ALDH9A1 P4HB NME2 HOGA1 ASS1 GPD1 DDAH1 GAPDH ACAA2 SORD MDH2 NIT2 SOD1 ACADM PRDX6

Column: 41598_2022_Article_22536.nxml--Parameter
Genes (6): XDH GAMT NOS2 GATM HRURF ARG1
